Paper: PMC6162282 (part 3 of 4)
Gene lists read by software from the paper's tables and supplementary files (Rummagene). Names were converted to human gene symbols, whatever the organism studied; row order is not kept.

Column: 41467_2018_5639_MOESM7_ESM.xlsx-molecules-Unnamed_182
Caption: were the top three candidates (Fig. 1d, Supplementary Fig. 1b–d, and Supplementary Data 4, **5**)  Supplementary Data 4
Genes (15): CDKN1A, RAF1, CAV1, CHEK1, CASP7, PCNA, AR, ERBB2, FOXO3, PIK3CA, LCK, MET, MAPK1, BCL2L1, AKT1

Column: 41467_2018_5639_MOESM7_ESM.xlsx-molecules-Unnamed_183
Caption: were the top three candidates (Fig. 1d, Supplementary Fig. 1b–d, and Supplementary Data 4, **5**)  Supplementary Data 4
Genes (11): AR, CCNB1, BCL2L1, RB1, ERBB2, MSH6, CDKN1B, CCND1, BAD, MAPK1, FOXM1

Column: 41467_2018_5639_MOESM7_ESM.xlsx-molecules-Unnamed_184
Caption: were the top three candidates (Fig. 1d, Supplementary Fig. 1b–d, and Supplementary Data 4, **5**)  Supplementary Data 4
Genes (9): CDKN1B, MAPK8, MAP2K1, FOXO3, RB1, CHEK1, PCNA, BCL2L11, CCNB1

Column: 41467_2018_5639_MOESM7_ESM.xlsx-molecules-Unnamed_185
Caption: were the top three candidates (Fig. 1d, Supplementary Fig. 1b–d, and Supplementary Data 4, **5**)  Supplementary Data 4
Genes (13): CDKN1A, PIK3R1, RB1, PCNA, PECAM1, AR, BCL2L11, MAPK1, CDKN1B, PIK3CA, EGFR, PARP1, CAV1

Column: 41467_2018_5639_MOESM7_ESM.xlsx-molecules-Unnamed_186
Caption: were the top three candidates (Fig. 1d, Supplementary Fig. 1b–d, and Supplementary Data 4, **5**)  Supplementary Data 4
Genes (12): CAV1, PIK3CA, CCND1, FOXM1, PCNA, AKT1, YWHAZ, BID, PIK3R1, RB1, MAP2K1, ERBB2

Column: 41467_2018_5639_MOESM7_ESM.xlsx-molecules-Unnamed_187
Caption: were the top three candidates (Fig. 1d, Supplementary Fig. 1b–d, and Supplementary Data 4, **5**)  Supplementary Data 4
Genes (14): PARP1, AKT1, FOXO3, FOXM1, CDKN1B, RB1, ERBB2, SNAI2, BAD, MAPK14, CCND1, MAP2K1, FASN, YWHAZ

Column: 41467_2018_5639_MOESM7_ESM.xlsx-molecules-Unnamed_188
Caption: were the top three candidates (Fig. 1d, Supplementary Fig. 1b–d, and Supplementary Data 4, **5**)  Supplementary Data 4
Genes (10): PIK3CA, PIK3R1, MAP2K1, BCL2L1, FOXO3, CCNB1, MAPK1, AR, CHEK1, MET

Column: 41467_2018_5639_MOESM7_ESM.xlsx-molecules-Unnamed_189
Caption: were the top three candidates (Fig. 1d, Supplementary Fig. 1b–d, and Supplementary Data 4, **5**)  Supplementary Data 4
Genes (11): MAPK14, BCL2L11, BAD, CCND1, PCNA, YWHAZ, RB1, FOXM1, CHEK1, CDKN1B, BID

Column: 41467_2018_5639_MOESM7_ESM.xlsx-molecules-Unnamed_190
Caption: were the top three candidates (Fig. 1d, Supplementary Fig. 1b–d, and Supplementary Data 4, **5**)  Supplementary Data 4
Genes (14): MSH6, PIK3CA, MAP2K1, CHEK1, EGFR, FOXO3, CASP7, PCNA, MAPK14, CAV1, YWHAZ, BAD, MET, CDKN1A

Column: 41467_2018_5639_MOESM7_ESM.xlsx-molecules-Unnamed_191
Caption: were the top three candidates (Fig. 1d, Supplementary Fig. 1b–d, and Supplementary Data 4, **5**)  Supplementary Data 4
Genes (12): MSH6, PIK3CA, RAF1, BAD, PCNA, EGFR, MET, MTOR, CCND1, FOXM1, PIK3R1, MAP2K1

Column: 41467_2018_5639_MOESM7_ESM.xlsx-molecules-Unnamed_192
Caption: were the top three candidates (Fig. 1d, Supplementary Fig. 1b–d, and Supplementary Data 4, **5**)  Supplementary Data 4
Genes (13): FOXM1, BAD, MTOR, RB1, BCL2L11, AR, FASN, CCNB1, CCND1, YWHAZ, MAPK1, MAPK8, CDKN1B

Column: 41467_2018_5639_MOESM7_ESM.xlsx-molecules-Unnamed_193
Caption: were the top three candidates (Fig. 1d, Supplementary Fig. 1b–d, and Supplementary Data 4, **5**)  Supplementary Data 4
Genes (15): PARP1, CDKN1A, BCL2L11, YWHAZ, CHEK1, EGFR, ERBB2, MAPK14, CCNB1, CCND1, MSH6, BAD, MAPK8, FOXO3, AR

Column: 41467_2018_5639_MOESM7_ESM.xlsx-molecules-Unnamed_194
Caption: were the top three candidates (Fig. 1d, Supplementary Fig. 1b–d, and Supplementary Data 4, **5**)  Supplementary Data 4
Genes (14): MTOR, MAPK14, BCL2L11, MAPK8, CDKN1A, CCND1, MET, PIK3CA, MSH6, CHEK1, CCNB1, PIK3R1, FASN, YWHAZ

Column: 41467_2018_5639_MOESM7_ESM.xlsx-molecules-Unnamed_195
Caption: were the top three candidates (Fig. 1d, Supplementary Fig. 1b–d, and Supplementary Data 4, **5**)  Supplementary Data 4
Genes (12): CDKN1A, CCND1, BID, YWHAZ, BAD, FOXM1, MSH6, MTOR, BECN1, CHEK1, AKT1, ERBB2

Column: 41467_2018_5639_MOESM7_ESM.xlsx-molecules-Unnamed_196
Caption: were the top three candidates (Fig. 1d, Supplementary Fig. 1b–d, and Supplementary Data 4, **5**)  Supplementary Data 4
Genes (11): PECAM1, CDKN1B, CCNB1, BCL2L1, ERBB2, FOXO3, MAPK14, RB1, AKT1, BCL2L11, YWHAZ

Column: 41467_2018_5639_MOESM7_ESM.xlsx-molecules-Unnamed_197
Caption: were the top three candidates (Fig. 1d, Supplementary Fig. 1b–d, and Supplementary Data 4, **5**)  Supplementary Data 4
Genes (17): MAPK1, MAPK14, PIK3R1, CDKN1B, BID, CDKN1A, AKT1, CHEK1, PCNA, RB1, BCL2L1, CCNB1, MAPK8, ERBB2, BCL2L11, CTNNB1, YWHAZ

Column: 41467_2018_5639_MOESM7_ESM.xlsx-molecules-Unnamed_198
Caption: were the top three candidates (Fig. 1d, Supplementary Fig. 1b–d, and Supplementary Data 4, **5**)  Supplementary Data 4
Genes (12): CASP7, YWHAZ, EGFR, RB1, SRC, AKT1, FASN, BCL2L1, CDKN1B, MAPK1, CDKN1A, ERBB2

Column: 41467_2018_5639_MOESM7_ESM.xlsx-molecules-Unnamed_199
Caption: were the top three candidates (Fig. 1d, Supplementary Fig. 1b–d, and Supplementary Data 4, **5**)  Supplementary Data 4
Genes (10): RB1, MAP2K1, CHEK1, PCNA, SMAD4, MSH6, CDKN1B, YWHAZ, MAPK8, BCL2L1

Column: 41467_2018_5639_MOESM7_ESM.xlsx-molecules-Unnamed_200
Caption: were the top three candidates (Fig. 1d, Supplementary Fig. 1b–d, and Supplementary Data 4, **5**)  Supplementary Data 4
Genes (10): CAV1, EGFR, ERBB2, PCNA, YWHAZ, MAPK1, PARP1, AKT1, PIK3CA, YBX1

Column: 41467_2018_5639_MOESM7_ESM.xlsx-molecules-Unnamed_201
Caption: were the top three candidates (Fig. 1d, Supplementary Fig. 1b–d, and Supplementary Data 4, **5**)  Supplementary Data 4
Genes (11): PIK3CA, AKT1, PIK3R1, CDKN1A, BCL2L1, YWHAB, ERBB2, MAPK1, MAP2K1, CCNB1, PCNA

Column: 41467_2018_5639_MOESM7_ESM.xlsx-molecules-Unnamed_202
Caption: were the top three candidates (Fig. 1d, Supplementary Fig. 1b–d, and Supplementary Data 4, **5**)  Supplementary Data 4
Genes (13): PIK3R1, BCL2L1, RB1, FOXO3, CAV1, PIK3CA, CCND1, CDKN1B, BAD, FOXM1, FASN, YWHAB, MAPK1

Column: 41467_2018_5639_MOESM7_ESM.xlsx-molecules-Unnamed_203
Caption: were the top three candidates (Fig. 1d, Supplementary Fig. 1b–d, and Supplementary Data 4, **5**)  Supplementary Data 4
Genes (12): PIK3CA, CCND1, BCL2L11, MAP2K1, FOXO3, MAPK14, CAV1, PCNA, BAD, FOXM1, CCNB1, EGFR

Column: 41467_2018_5639_MOESM7_ESM.xlsx-molecules-Unnamed_204
Caption: were the top three candidates (Fig. 1d, Supplementary Fig. 1b–d, and Supplementary Data 4, **5**)  Supplementary Data 4
Genes (12): PCNA, MSH6, CDKN1A, MAP2K1, CDH1, FOXO3, MTOR, YWHAB, EGFR, PIK3CA, CCNB1, CCND1

Column: 41467_2018_5639_MOESM7_ESM.xlsx-molecules-Unnamed_205
Caption: were the top three candidates (Fig. 1d, Supplementary Fig. 1b–d, and Supplementary Data 4, **5**)  Supplementary Data 4
Genes (16): CCND1, AR, MSH6, PARP1, BAD, FOXM1, RB1, CDKN1B, FOXO3, MAPK1, MTOR, PRKCD, YWHAB, ERBB2, CDH1, CHEK1

Column: 41467_2018_5639_MOESM7_ESM.xlsx-molecules-Unnamed_206
Caption: were the top three candidates (Fig. 1d, Supplementary Fig. 1b–d, and Supplementary Data 4, **5**)  Supplementary Data 4
Genes (14): BECN1, PIK3R1, CHEK1, MSH6, YWHAZ, BAD, RB1, EGFR, PCNA, CDKN1B, PIK3CA, CCND1, BID, FOXM1

Column: 41467_2018_5639_MOESM7_ESM.xlsx-molecules-Unnamed_207
Caption: were the top three candidates (Fig. 1d, Supplementary Fig. 1b–d, and Supplementary Data 4, **5**)  Supplementary Data 4
Genes (13): CCND1, FOXM1, MTOR, MET, CHEK1, MAPK14, CCNB1, BCL2L11, AKT1, PRKCD, ERBB2, EGFR, BAD

Column: 41467_2018_5639_MOESM7_ESM.xlsx-molecules-Unnamed_208
Caption: were the top three candidates (Fig. 1d, Supplementary Fig. 1b–d, and Supplementary Data 4, **5**)  Supplementary Data 4
Genes (17): MAPK1, AR, MSH6, CHEK1, CDKN1A, CCNB1, CDKN1B, MET, CAV1, RB1, FOXO3, RICTOR, MAPK14, BID, BCL2L1, FASN, BCL2L11

Column: 41467_2018_5639_MOESM7_ESM.xlsx-molecules-Unnamed_209
Caption: were the top three candidates (Fig. 1d, Supplementary Fig. 1b–d, and Supplementary Data 4, **5**)  Supplementary Data 4
Genes (12): CASP7, CAV1, MSH6, BCL2L11, CDKN1A, PIK3CA, EGFR, MET, RB1, CHEK1, CCNB1, MAPK14

Column: 41467_2018_5639_MOESM7_ESM.xlsx-molecules-Unnamed_210
Caption: were the top three candidates (Fig. 1d, Supplementary Fig. 1b–d, and Supplementary Data 4, **5**)  Supplementary Data 4
Genes (10): CHEK1, CDKN1A, MAP2K1, RB1, ERBB2, PCNA, MAPK8, YWHAZ, FASN, MSH6

Column: 41467_2018_5639_MOESM7_ESM.xlsx-molecules-Unnamed_211
Caption: were the top three candidates (Fig. 1d, Supplementary Fig. 1b–d, and Supplementary Data 4, **5**)  Supplementary Data 4
Genes (9): RB1, FOXO3, YWHAZ, MAPK14, YWHAB, CHEK1, ERBB2, AKT1, MAPK1

Column: 41467_2018_5639_MOESM7_ESM.xlsx-molecules-Unnamed_212
Caption: were the top three candidates (Fig. 1d, Supplementary Fig. 1b–d, and Supplementary Data 4, **5**)  Supplementary Data 4
Genes (14): AKT1, BAD, BCL2L1, MAPK1, CCND1, PIK3CA, YWHAZ, CTNNB1, ERBB2, CCNB1, MAPK14, BCL2L11, MAPK8, FOXM1

Column: 41467_2018_5639_MOESM7_ESM.xlsx-molecules-Unnamed_213
Caption: were the top three candidates (Fig. 1d, Supplementary Fig. 1b–d, and Supplementary Data 4, **5**)  Supplementary Data 4
Genes (10): CAV1, CDKN1A, PIK3CA, CDH1, MAPK1, BCL2L1, ERBB2, NFKB1, AKT1, FOXO3

Column: 41467_2018_5639_MOESM7_ESM.xlsx-molecules-Unnamed_214
Caption: were the top three candidates (Fig. 1d, Supplementary Fig. 1b–d, and Supplementary Data 4, **5**)  Supplementary Data 4
Genes (14): FOXO3, AKT1, AR, PCNA, EGFR, CHEK1, BID, RB1, BCL2L1, MAPK1, CAV1, PRKCD, PIK3CA, CDKN1B

Column: 41467_2018_5639_MOESM7_ESM.xlsx-molecules-Unnamed_215
Caption: were the top three candidates (Fig. 1d, Supplementary Fig. 1b–d, and Supplementary Data 4, **5**)  Supplementary Data 4
Genes (10): FOXM1, CASP7, EGFR, YWHAZ, SMAD4, PCNA, AR, MAP2K1, CAV1, CCND1

Column: 41467_2018_5639_MOESM7_ESM.xlsx-molecules-Unnamed_216
Caption: were the top three candidates (Fig. 1d, Supplementary Fig. 1b–d, and Supplementary Data 4, **5**)  Supplementary Data 4
Genes (14): MAP2K1, RB1, FOXO3, ERBB2, CCND1, PCNA, CDH1, CDKN1B, YWHAB, AKT1, MSH6, CAV1, FOXM1, PIK3CA

Column: 41467_2018_5639_MOESM7_ESM.xlsx-molecules-Unnamed_217
Caption: were the top three candidates (Fig. 1d, Supplementary Fig. 1b–d, and Supplementary Data 4, **5**)  Supplementary Data 4
Genes (11): CCND1, YWHAB, BCL2L1, RB1, BCL2L11, FOXM1, FOXO3, CTNNB1, MAPK1, CDKN1B, BAD

Column: 41467_2018_5639_MOESM7_ESM.xlsx-molecules-Unnamed_218
Caption: were the top three candidates (Fig. 1d, Supplementary Fig. 1b–d, and Supplementary Data 4, **5**)  Supplementary Data 4
Genes (12): CTNNB1, EIF4EBP1, YWHAZ, CDH1, BAD, MAPK8, CCND1, BCL2L11, FASN, FOXM1, CAV1, PIK3CA

Column: 41467_2018_5639_MOESM7_ESM.xlsx-molecules-Unnamed_219
Caption: were the top three candidates (Fig. 1d, Supplementary Fig. 1b–d, and Supplementary Data 4, **5**)  Supplementary Data 4
Genes (17): CDKN1B, BID, PIK3R1, PCNA, PECAM1, MSH6, CDKN1A, AKT1, PIK3CA, CHEK1, CCNB1, AR, MAP2K1, MET, CDH1, EGFR, CTNNB1

Column: 41467_2018_5639_MOESM7_ESM.xlsx-molecules-Unnamed_220
Caption: were the top three candidates (Fig. 1d, Supplementary Fig. 1b–d, and Supplementary Data 4, **5**)  Supplementary Data 4
Genes (12): MTOR, YWHAB, MAPK8, MAPK1, CHEK1, PIK3R1, CDH1, YWHAZ, CTNNB1, MSH6, CCNB1, FOXO3

Column: 41467_2018_5639_MOESM7_ESM.xlsx-molecules-Unnamed_221
Caption: were the top three candidates (Fig. 1d, Supplementary Fig. 1b–d, and Supplementary Data 4, **5**)  Supplementary Data 4
Genes (10): FOXM1, AR, ERBB2, CCND1, BAD, CDKN1B, MSH6, MTOR, AKT1, BCL2L11

Column: 41467_2018_5639_MOESM7_ESM.xlsx-molecules-Unnamed_222
Caption: were the top three candidates (Fig. 1d, Supplementary Fig. 1b–d, and Supplementary Data 4, **5**)  Supplementary Data 4
Genes (9): MSH6, CHEK1, EGFR, RAF1, AR, PRKCD, ERBB3, CDKN1A, MAPK1

Column: 41467_2018_5639_MOESM7_ESM.xlsx-molecules-Unnamed_223
Caption: were the top three candidates (Fig. 1d, Supplementary Fig. 1b–d, and Supplementary Data 4, **5**)  Supplementary Data 4
Genes (11): ERBB2, CCNB1, CDKN1A, PIK3CA, BCL2L1, BCL2L11, MET, EGFR, MTOR, YWHAZ, BID

Column: 41467_2018_5639_MOESM7_ESM.xlsx-molecules-Unnamed_224
Caption: were the top three candidates (Fig. 1d, Supplementary Fig. 1b–d, and Supplementary Data 4, **5**)  Supplementary Data 4
Genes (11): BID, ERBB2, CCNB1, CDKN1A, CCND1, CHEK1, FOXM1, PARP1, FOXO3, AKT1, MET

Column: 41467_2018_5639_MOESM7_ESM.xlsx-molecules-Unnamed_225
Caption: were the top three candidates (Fig. 1d, Supplementary Fig. 1b–d, and Supplementary Data 4, **5**)  Supplementary Data 4
Genes (10): SNAI2, CHEK1, AR, ERBB2, MAPK1, CDKN1B, CDKN1A, PCNA, EGFR, MSH6

Column: 41467_2018_5639_MOESM7_ESM.xlsx-molecules-Unnamed_226
Caption: were the top three candidates (Fig. 1d, Supplementary Fig. 1b–d, and Supplementary Data 4, **5**)  Supplementary Data 4
Genes (11): PCNA, BCL2L11, FASN, MSH6, MET, BCL2L1, RB1, MAPK1, CDKN1A, ERBB2, CCNB1

Column: 41467_2018_5639_MOESM7_ESM.xlsx-molecules-Unnamed_227
Caption: were the top three candidates (Fig. 1d, Supplementary Fig. 1b–d, and Supplementary Data 4, **5**)  Supplementary Data 4
Genes (9): BCL2L11, FOXM1, CHEK1, CAV1, PIK3CA, FOXO3, NFKB1, MAPK1, CCND1

Column: 41467_2018_5639_MOESM7_ESM.xlsx-molecules-Unnamed_228
Caption: were the top three candidates (Fig. 1d, Supplementary Fig. 1b–d, and Supplementary Data 4, **5**)  Supplementary Data 4
Genes (12): CCND1, FOXO3, PIK3CA, CDKN1B, FOXM1, CDKN1A, EGFR, ERBB2, AKT1, PARP1, PCNA, RB1

Column: 41467_2018_5639_MOESM7_ESM.xlsx-molecules-Unnamed_229
Caption: were the top three candidates (Fig. 1d, Supplementary Fig. 1b–d, and Supplementary Data 4, **5**)  Supplementary Data 4
Genes (12): FASN, ERBB2, MSH6, PRKCD, BCL2L11, FOXO3, AR, CHEK1, CDKN1B, AKT1, CTNNB1, MAPK1

Column: 41467_2018_5639_MOESM7_ESM.xlsx-molecules-Unnamed_230
Caption: were the top three candidates (Fig. 1d, Supplementary Fig. 1b–d, and Supplementary Data 4, **5**)  Supplementary Data 4
Genes (10): CDH1, YWHAZ, EGFR, MAPK14, PCNA, CAV1, FOXO3, PIK3CA, NFKB1, AR

Column: 41467_2018_5639_MOESM7_ESM.xlsx-molecules-Unnamed_231
Caption: were the top three candidates (Fig. 1d, Supplementary Fig. 1b–d, and Supplementary Data 4, **5**)  Supplementary Data 4
Genes (12): MET, CHEK1, YWHAZ, PCNA, MAPK8, RB1, EIF4EBP1, AKT1, AR, FOXM1, PARP1, CCND1

Column: 41467_2018_5639_MOESM7_ESM.xlsx-molecules-Unnamed_232
Caption: were the top three candidates (Fig. 1d, Supplementary Fig. 1b–d, and Supplementary Data 4, **5**)  Supplementary Data 4
Genes (11): PCNA, MSH6, CHEK1, YBX1, CDKN1B, MAPK14, CCNB1, FOXO3, PIK3CA, RB1, PRKCD

Column: 41467_2018_5639_MOESM7_ESM.xlsx-molecules-Unnamed_233
Caption: were the top three candidates (Fig. 1d, Supplementary Fig. 1b–d, and Supplementary Data 4, **5**)  Supplementary Data 4
Genes (11): CTNNB1, BAD, MAPK1, BCL2L1, CHEK1, PARP1, AR, SRC, BCL2L11, RB1, MSH6

Column: 41467_2018_5639_MOESM7_ESM.xlsx-molecules-Unnamed_234
Caption: were the top three candidates (Fig. 1d, Supplementary Fig. 1b–d, and Supplementary Data 4, **5**)  Supplementary Data 4
Genes (10): CDH1, ERBB2, CCND1, EGFR, PIK3CA, YWHAB, CTNNB1, BCL2L11, CAV1, FOXM1

Column: 41467_2018_5639_MOESM7_ESM.xlsx-molecules-Unnamed_235
Caption: were the top three candidates (Fig. 1d, Supplementary Fig. 1b–d, and Supplementary Data 4, **5**)  Supplementary Data 4
Genes (12): CCND1, YWHAZ, LCK, BCL2L11, EGFR, CDH1, EIF4EBP1, RB1, FOXM1, CCNB1, CDKN1B, MAPK8

Column: 41467_2018_5639_MOESM7_ESM.xlsx-molecules-Unnamed_236
Caption: were the top three candidates (Fig. 1d, Supplementary Fig. 1b–d, and Supplementary Data 4, **5**)  Supplementary Data 4
Genes (9): YWHAZ, CTNNB1, CDKN1A, CDKN1B, MAPK8, FOXO3, MAPK14, RB1, BCL2L11

Column: 41467_2018_5639_MOESM7_ESM.xlsx-molecules-Unnamed_237
Caption: were the top three candidates (Fig. 1d, Supplementary Fig. 1b–d, and Supplementary Data 4, **5**)  Supplementary Data 4
Genes (10): MTOR, MAPK1, CCNB1, MAPK14, YWHAZ, CDKN1B, MAP2K1, MSH6, PARP1, RB1

Column: 41467_2018_5639_MOESM7_ESM.xlsx-molecules-Unnamed_238
Caption: were the top three candidates (Fig. 1d, Supplementary Fig. 1b–d, and Supplementary Data 4, **5**)  Supplementary Data 4
Genes (12): PARP1, AKT1, CDKN1A, MTOR, CAV1, ERBB3, YWHAZ, ERBB2, MAPK14, PCNA, CCNB1, EGFR

Column: 41467_2018_5639_MOESM7_ESM.xlsx-molecules-Unnamed_239
Caption: were the top three candidates (Fig. 1d, Supplementary Fig. 1b–d, and Supplementary Data 4, **5**)  Supplementary Data 4
Genes (13): CCND1, MTOR, YWHAZ, MSH6, MET, BCL2L1, AKT1, ERBB2, CDKN1A, AR, CHEK1, MAPK8, MAPK1

Column: 41467_2018_5639_MOESM7_ESM.xlsx-molecules-Unnamed_240
Caption: were the top three candidates (Fig. 1d, Supplementary Fig. 1b–d, and Supplementary Data 4, **5**)  Supplementary Data 4
Genes (11): CDKN1A, MAPK1, ERBB2, RB1, PARP1, AR, CDH1, MAPK14, RAF1, CDKN1B, ERBB3

Column: 41467_2018_5639_MOESM7_ESM.xlsx-molecules-Unnamed_241
Caption: were the top three candidates (Fig. 1d, Supplementary Fig. 1b–d, and Supplementary Data 4, **5**)  Supplementary Data 4
Genes (14): PCNA, YWHAZ, PARP1, FOXM1, MTOR, CCND1, MAPK1, CCNB1, BAD, CTNNB1, BCL2L1, MSH6, EGFR, BCL2L11

Column: 41467_2018_5639_MOESM7_ESM.xlsx-molecules-Unnamed_242
Caption: were the top three candidates (Fig. 1d, Supplementary Fig. 1b–d, and Supplementary Data 4, **5**)  Supplementary Data 4
Genes (8): CDH1, AKT1, CTNNB1, FASN, BCL2L11, YWHAZ, BCL2L1, ERBB2

Column: 41467_2018_5639_MOESM7_ESM.xlsx-molecules-Unnamed_243
Caption: were the top three candidates (Fig. 1d, Supplementary Fig. 1b–d, and Supplementary Data 4, **5**)  Supplementary Data 4
Genes (11): CDKN1A, FOXO3, PCNA, PIK3CA, AR, CCND1, EGFR, MAP2K1, MSH6, FOXM1, CCNB1

Column: 41467_2018_5639_MOESM7_ESM.xlsx-molecules-Unnamed_244
Caption: were the top three candidates (Fig. 1d, Supplementary Fig. 1b–d, and Supplementary Data 4, **5**)  Supplementary Data 4
Genes (14): MAPK8, MTOR, BCL2L1, YWHAZ, ERBB3, CHEK1, BCL2L11, CCNB1, CCND1, FOXM1, PRKCD, CDKN1A, FASN, MSH6

Column: 41467_2018_5639_MOESM7_ESM.xlsx-molecules-Unnamed_245
Caption: were the top three candidates (Fig. 1d, Supplementary Fig. 1b–d, and Supplementary Data 4, **5**)  Supplementary Data 4
Genes (13): AKT1, PIK3CA, PIK3R1, CHEK1, YWHAZ, CDKN1A, GAPDH, EGFR, RB1, MTOR, ERBB2, MSH6, CCND1

Column: 41467_2018_5639_MOESM7_ESM.xlsx-molecules-Unnamed_246
Caption: were the top three candidates (Fig. 1d, Supplementary Fig. 1b–d, and Supplementary Data 4, **5**)  Supplementary Data 4
Genes (13): YWHAZ, CCND1, FOXO3, EGFR, FOXM1, MAPK8, AR, CDKN1A, LCK, BAD, ERBB2, NFKB1, RAF1

Column: 41467_2018_5639_MOESM7_ESM.xlsx-molecules-Unnamed_247
Caption: were the top three candidates (Fig. 1d, Supplementary Fig. 1b–d, and Supplementary Data 4, **5**)  Supplementary Data 4
Genes (15): CCNB1, AKT1, FASN, MAPK1, PCNA, MSH6, YWHAZ, BCL2L1, MTOR, ERBB2, RB1, BRCA2, BCL2L11, FOXO3, PARP1

Column: 41467_2018_5639_MOESM7_ESM.xlsx-molecules-Unnamed_248
Caption: were the top three candidates (Fig. 1d, Supplementary Fig. 1b–d, and Supplementary Data 4, **5**)  Supplementary Data 4
Genes (14): PRKCD, MAPK1, CAV1, BCL2L1, MAPK8, ERBB2, CCND1, CDH1, RB1, MSH6, PIK3CA, FASN, CHEK1, AKT1

Column: 41467_2018_5639_MOESM7_ESM.xlsx-molecules-Unnamed_249
Caption: were the top three candidates (Fig. 1d, Supplementary Fig. 1b–d, and Supplementary Data 4, **5**)  Supplementary Data 4
Genes (13): CDH1, EGFR, AR, NFKB1, CHEK1, RB1, CDKN1A, PIK3CA, MAPK1, CAV1, CDKN1B, FOXO3, YWHAZ

Column: 41467_2018_5639_MOESM7_ESM.xlsx-molecules-Unnamed_250
Caption: were the top three candidates (Fig. 1d, Supplementary Fig. 1b–d, and Supplementary Data 4, **5**)  Supplementary Data 4
Genes (14): FOXO3, SRSF1, PIK3R1, PARP1, AKT1, MSH6, FASN, BCL2L11, CTNNB1, BCL2L1, MAPK1, EGFR, CCND1, PCNA

Column: 41467_2018_5639_MOESM7_ESM.xlsx-molecules-Unnamed_251
Caption: were the top three candidates (Fig. 1d, Supplementary Fig. 1b–d, and Supplementary Data 4, **5**)  Supplementary Data 4
Genes (12): CDKN1B, MAPK8, MET, BCL2L11, PRKCD, CHEK1, MAP2K1, BECN1, BID, PCNA, BCL2L1, CCND1

Column: 41467_2018_5639_MOESM7_ESM.xlsx-molecules-Unnamed_252
Caption: were the top three candidates (Fig. 1d, Supplementary Fig. 1b–d, and Supplementary Data 4, **5**)  Supplementary Data 4
Genes (14): CTNNB1, NFKB1, MET, FOXM1, CAV1, PIK3CA, CCNB1, FOXO3, CCND1, EGFR, PARP1, CDH1, MAPK1, BCL2L11

Column: 41467_2018_5639_MOESM7_ESM.xlsx-molecules-Unnamed_253
Caption: were the top three candidates (Fig. 1d, Supplementary Fig. 1b–d, and Supplementary Data 4, **5**)  Supplementary Data 4
Genes (13): FASN, PCNA, CHEK1, YWHAB, MAPK14, PARP1, BCL2L11, CCNB1, PIK3R1, EGFR, PIK3CA, RB1, CTNNB1

Column: 41467_2018_5639_MOESM7_ESM.xlsx-molecules-Unnamed_254
Caption: were the top three candidates (Fig. 1d, Supplementary Fig. 1b–d, and Supplementary Data 4, **5**)  Supplementary Data 4
Genes (16): CAV1, PIK3CA, BAD, PRKCD, CDKN1A, FASN, MSH6, PARP1, ERBB2, MAPK8, CDH1, CHEK1, CCND1, CCNB1, PCNA, FOXM1

Column: 41467_2018_5639_MOESM7_ESM.xlsx-molecules-Unnamed_255
Caption: were the top three candidates (Fig. 1d, Supplementary Fig. 1b–d, and Supplementary Data 4, **5**)  Supplementary Data 4
Genes (11): RB1, MAP2K1, EIF4EBP1, EGFR, AR, CAV1, CDKN1A, PIK3CA, FOXO3, PCNA, FOXM1

Column: 41467_2018_5639_MOESM7_ESM.xlsx-molecules-Unnamed_256
Caption: were the top three candidates (Fig. 1d, Supplementary Fig. 1b–d, and Supplementary Data 4, **5**)  Supplementary Data 4
Genes (12): AR, RAF1, RB1, FOXO3, YWHAB, YWHAZ, NFKB1, ERBB2, CCNB1, CDKN1B, MAPK1, MTOR

Column: 41467_2018_5639_MOESM7_ESM.xlsx-molecules-Unnamed_257
Caption: were the top three candidates (Fig. 1d, Supplementary Fig. 1b–d, and Supplementary Data 4, **5**)  Supplementary Data 4
Genes (12): FOXM1, MSH6, CCND1, RB1, ERBB2, MAPK1, PCNA, AKT1, PARP1, CDH1, CAV1, PIK3CA

Column: 41467_2018_5639_MOESM7_ESM.xlsx-molecules-Unnamed_258
Caption: were the top three candidates (Fig. 1d, Supplementary Fig. 1b–d, and Supplementary Data 4, **5**)  Supplementary Data 4
Genes (13): PECAM1, MSH6, FOXM1, CDKN1A, BCL2L1, CHEK1, AKT1, PRKCD, CAV1, MAPK1, YWHAZ, MTOR, EIF4EBP1

Column: 41467_2018_5639_MOESM7_ESM.xlsx-molecules-Unnamed_259
Caption: were the top three candidates (Fig. 1d, Supplementary Fig. 1b–d, and Supplementary Data 4, **5**)  Supplementary Data 4
Genes (11): CDKN1B, CTNNB1, CCND1, MSH6, MAPK1, CAV1, ERBB2, AKT1, BCL2L11, CDKN1A, RICTOR

Column: 41467_2018_5639_MOESM7_ESM.xlsx-molecules-Unnamed_260
Caption: were the top three candidates (Fig. 1d, Supplementary Fig. 1b–d, and Supplementary Data 4, **5**)  Supplementary Data 4
Genes (10): FOXO3, PECAM1, CDKN1A, PIK3CA, RB1, MSH6, MAPK14, CCND1, CDKN1B, FASN

Column: 41467_2018_5639_MOESM7_ESM.xlsx-molecules-Unnamed_261
Caption: were the top three candidates (Fig. 1d, Supplementary Fig. 1b–d, and Supplementary Data 4, **5**)  Supplementary Data 4
Genes (9): BCL2L11, MAP2K1, CHEK1, PCNA, CCNB1, PRKCD, CTNNB1, PIK3CA, FASN

Column: 41467_2018_5639_MOESM7_ESM.xlsx-molecules-Unnamed_262
Caption: were the top three candidates (Fig. 1d, Supplementary Fig. 1b–d, and Supplementary Data 4, **5**)  Supplementary Data 4
Genes (12): EIF4EBP1, CDKN1B, FOXO3, RB1, EGFR, YWHAZ, RPTOR, GAPDH, PIK3CA, LCK, YWHAB, CHEK1

Column: 41467_2018_5639_MOESM7_ESM.xlsx-molecules-Unnamed_263
Caption: were the top three candidates (Fig. 1d, Supplementary Fig. 1b–d, and Supplementary Data 4, **5**)  Supplementary Data 4
Genes (16): BCL2L11, MAPK8, MET, FASN, CTNNB1, MAP2K1, FOXM1, PCNA, YWHAB, LCK, ERBB2, RAF1, CCND1, CCNB1, BAD, CDKN1A

Column: 41467_2018_5639_MOESM7_ESM.xlsx-molecules-Unnamed_264
Caption: were the top three candidates (Fig. 1d, Supplementary Fig. 1b–d, and Supplementary Data 4, **5**)  Supplementary Data 4
Genes (13): FOXO3, FOXM1, FASN, CHEK1, MAP2K1, MAPK1, BRCA2, YWHAZ, PCNA, CDH1, NFKB1, CAV1, PIK3CA

Column: 41467_2018_5639_MOESM7_ESM.xlsx-molecules-Unnamed_265
Caption: were the top three candidates (Fig. 1d, Supplementary Fig. 1b–d, and Supplementary Data 4, **5**)  Supplementary Data 4
Genes (12): MTOR, CDKN1A, YWHAZ, PRKCD, CDH1, ERBB2, MSH6, CAV1, EIF4EBP1, FOXO3, CCNB1, FOXM1

Column: 41467_2018_5639_MOESM7_ESM.xlsx-molecules-Unnamed_266
Caption: were the top three candidates (Fig. 1d, Supplementary Fig. 1b–d, and Supplementary Data 4, **5**)  Supplementary Data 4
Genes (11): CDH1, CCNB1, PIK3CA, CDKN1B, PIK3R1, CHEK1, CDKN1A, AKT1, MAPK1, MAPK8, PRKCD

Column: 41467_2018_5639_MOESM7_ESM.xlsx-molecules-Unnamed_267
Caption: were the top three candidates (Fig. 1d, Supplementary Fig. 1b–d, and Supplementary Data 4, **5**)  Supplementary Data 4
Genes (11): PECAM1, MSH6, PARP1, CDKN1B, CHEK1, PIK3R1, CAV1, PIK3CA, CCNB1, CDKN1A, ERBB2

Column: 41467_2018_5639_MOESM7_ESM.xlsx-molecules-Unnamed_268
Caption: were the top three candidates (Fig. 1d, Supplementary Fig. 1b–d, and Supplementary Data 4, **5**)  Supplementary Data 4
Genes (11): CCNB1, RICTOR, ERBB2, FOXO3, NFKB1, CDKN1A, AKT1, CCND1, RB1, MET, MAPK1

Column: 41467_2018_5639_MOESM7_ESM.xlsx-molecules-Unnamed_269
Caption: were the top three candidates (Fig. 1d, Supplementary Fig. 1b–d, and Supplementary Data 4, **5**)  Supplementary Data 4
Genes (8): RB1, CDKN1B, CHEK1, MAPK1, SRSF1, AR, PIK3CA, BCL2L11

Column: 41467_2018_5639_MOESM7_ESM.xlsx-molecules-Unnamed_270
Caption: were the top three candidates (Fig. 1d, Supplementary Fig. 1b–d, and Supplementary Data 4, **5**)  Supplementary Data 4
Genes (11): CTNNB1, YWHAZ, MAPK14, BID, PCNA, ERBB2, RB1, BCL2L1, BCL2L11, AR, CDKN1A

Column: 41467_2018_5639_MOESM7_ESM.xlsx-molecules-Unnamed_271
Caption: were the top three candidates (Fig. 1d, Supplementary Fig. 1b–d, and Supplementary Data 4, **5**)  Supplementary Data 4
Genes (13): MAPK1, CCND1, CCNB1, BCL2L11, FOXO3, AKT1, YWHAZ, BRCA2, EGFR, SNAI2, FOXM1, PIK3CA, CTNNB1

Column: 41467_2018_5639_MOESM7_ESM.xlsx-molecules-Unnamed_272
Caption: were the top three candidates (Fig. 1d, Supplementary Fig. 1b–d, and Supplementary Data 4, **5**)  Supplementary Data 4
Genes (12): BCL2L1, EGFR, RB1, BCL2L11, CHEK1, FASN, CDKN1B, MSH6, SRC, MAPK1, PIK3CA, AKT1

Column: 41467_2018_5639_MOESM7_ESM.xlsx-molecules-Unnamed_273
Caption: were the top three candidates (Fig. 1d, Supplementary Fig. 1b–d, and Supplementary Data 4, **5**)  Supplementary Data 4
Genes (10): CTNNB1, FOXO3, PCNA, ERBB2, MSH6, BCL2L11, AKT1, FASN, RB1, MAP2K1

Column: 41467_2018_5639_MOESM7_ESM.xlsx-molecules-Unnamed_274
Caption: were the top three candidates (Fig. 1d, Supplementary Fig. 1b–d, and Supplementary Data 4, **5**)  Supplementary Data 4
Genes (14): MAP2K1, AR, FOXM1, ERBB2, MAPK8, CCND1, EGFR, MTOR, MSH6, PCNA, BCL2L11, YWHAZ, FOXO3, BCL2L1

Column: 41467_2018_5639_MOESM7_ESM.xlsx-molecules-Unnamed_275
Caption: were the top three candidates (Fig. 1d, Supplementary Fig. 1b–d, and Supplementary Data 4, **5**)  Supplementary Data 4
Genes (12): FOXO3, CCND1, CHEK1, CCNB1, AR, BID, PIK3CA, MSH6, PCNA, AKT1, YWHAZ, MTOR

Column: 41467_2018_5639_MOESM7_ESM.xlsx-molecules-Unnamed_276
Caption: were the top three candidates (Fig. 1d, Supplementary Fig. 1b–d, and Supplementary Data 4, **5**)  Supplementary Data 4
Genes (9): FOXM1, MAPK8, CHEK1, MAPK1, ERBB3, FOXO3, AKT1, CCND1, CASP7

Column: 41467_2018_5639_MOESM7_ESM.xlsx-molecules-Unnamed_277
Caption: were the top three candidates (Fig. 1d, Supplementary Fig. 1b–d, and Supplementary Data 4, **5**)  Supplementary Data 4
Genes (14): CDKN1B, MAPK14, PRKCD, PCNA, MSH6, CCND1, ERBB2, CTNNB1, AKT1, RB1, CCNB1, YWHAZ, MAP2K1, CDKN1A

Column: 41467_2018_5639_MOESM7_ESM.xlsx-molecules-Unnamed_278
Caption: were the top three candidates (Fig. 1d, Supplementary Fig. 1b–d, and Supplementary Data 4, **5**)  Supplementary Data 4
Genes (11): FOXO3, CAV1, LCK, FOXM1, BCL2L11, CTNNB1, CHEK1, CDKN1A, AKT1, PARP1, PIK3CA

Column: 41467_2018_5639_MOESM7_ESM.xlsx-molecules-Unnamed_279
Caption: were the top three candidates (Fig. 1d, Supplementary Fig. 1b–d, and Supplementary Data 4, **5**)  Supplementary Data 4
Genes (12): PECAM1, MSH6, CCND1, CDKN1A, MAPK8, FOXO3, YWHAZ, ERBB2, MET, PRKCD, EGFR, CCNB1

Column: 41467_2018_5639_MOESM7_ESM.xlsx-molecules-Unnamed_280
Caption: were the top three candidates (Fig. 1d, Supplementary Fig. 1b–d, and Supplementary Data 4, **5**)  Supplementary Data 4
Genes (12): RAF1, CHEK1, CDH1, CDKN1B, LCK, CCNB1, MTOR, MAPK1, SRC, CDKN1A, RB1, SMAD4

Column: 41467_2018_5639_MOESM7_ESM.xlsx-molecules-Unnamed_281
Caption: were the top three candidates (Fig. 1d, Supplementary Fig. 1b–d, and Supplementary Data 4, **5**)  Supplementary Data 4
Genes (11): MAPK8, RB1, ERBB2, YWHAZ, BCL2L11, CHEK1, CAV1, MAP2K1, CTNNB1, CDKN1A, MSH6
